Paper: PMC11703292
Gene lists read by software from the paper's tables and supplementary files (Rummagene). Names were converted to human gene symbols, whatever the organism studied; row order is not kept.

Column: nihpp-2024.12.21.24318325v1.nxml-Table_2-Gene
Genes (5): ARID1B, CRPPA, DBT, HADHB, PEX1

Column: NIHPP2024.12.21.24318325V1-supplement-1.pdf-7-Candidate_Gene
Genes (10): PLXNC1, VWA3B, TJP1, FGD5, TP53BP2, NSL1, CEP350, NRXN2, CSMD3, GALNT16

Column: NIHPP2024.12.21.24318325V1-supplement-1.pdf-8-MUC5B
Genes (9): CD177, PRR14L, SLC17A9, GNRH2, FMNL1, CUL1, NEURL4, NXF3, CORO1C
